Gene lists read by software from the paper's tables and supplementary files (Rummagene). Names were converted to human gene symbols, whatever the organism studied; row order is not kept.

Genes (49): ACTA1, ACTC1, ACTN1, ACTN4, ADRA1A, ADRA2C, AKAP13, ATP2A2, BAD, BAG1, BAK1, BCL2L1, BIRC2, BIRC6, CACNB2, CACNG7, CALM2, CAPN3, CAPN9, CASQ1, CLCF1, CTF1, CTTN, DIRAS3, DMD, DSP, GAB1, ITGA10, ITGA3, ITGB3, LAMA2, MYOCD, NFKBIB, NPPA, NPPB, NPPC, PPP2R3A, PSMC4, PSMD6, PTRH2, TNNC1, TNNC2, TNNT3, TP53, TPM1, TTN, VASP, VCL, VTN
Column: 41467_2025_67852_MOESM4_ESM.xlsx-1i-Fig1i_Heat_map

Genes (17): ACTA1, ACTN1, CCN2, COL3A1, ITGB1, ITGB5, ITGB6, MYC, MYH7, MYL4, NPPA, NPPB, THBS1, THBS3, THBS4, TNNI3, TPM3
Column: 41467_2025_67852_MOESM4_ESM.xlsx-1j-List_of_genes

Genes (24): ACTA1, ACTN1, AKT2, BAG1, CCN2, CCN4, CCN5, COL3A1, ITGB1, ITGB5, ITGB6, MYC, MYH7, MYL4, NFKBIE, NPPA, NPPB, PTRH2, THBS1, THBS3, THBS4, TNC, TNNI3, TPM3
Column: 41467_2025_67852_MOESM4_ESM.xlsx-1j-node1; 41467_2025_67852_MOESM4_ESM.xlsx-1j-node2

Genes (916): A4GALT, ABCA1, ABCA12, ABCC2, ABCC3, ABCG1, ACADM, ACAT1, ACE, ACKR2, ACKR4, ACKR5, ACOT1, ACOT7, ACSM5, ACTA1, ACTN1, ADAM12, ADAMTS1, ADAMTS12, ADAMTS2, ADAMTSL2, ADAMTSL4, ADAP1, ADAP2, ADCY7, ADGRA2, ADGRD1, ADGRE1, ADGRG2, ADGRG6, ADH1A, ADHFE1, ADRA1A, ADRA1B, AEBP1, AGT, AHNAK2, AHSG, AKAP7, AKR1B10, ALDH1A2, ALDOB, AMMECR1, AMPH, ANKRD1, ANKRD2, ANO10, ANXA1, ANXA2, AP1S2, APBB1, APBB1IP, APOBEC1, APOBR, APOE, AQP8, ARAP2, ARFGAP3, ARHGAP15, ARHGAP19, ARHGAP30, ARHGAP45, ARHGDIA, ARMC2, ARMH4, ARPC1B, ARRB2, ART5, AS3MT, ASB14, ASB15, ASB18, ASB5, ASPN, ATP10A, ATP13A2, ATP1A3, ATP5MC3, ATP5ME, ATP5PB, ATP6V0A4, ATP6V0D2, ATP8A2, ATP8B1, ATP9A, AXL, B3GALNT1, B4GALNT1, B4GALT5, BACE2, BANP, BASP1, BCAT1, BCKDHA, BCKDHB, BEND4, BGN, BLCAP, BMP1, BMP2K, BST1, BTK, BZW2, C1QA, C1QB, C1QC, C1QTNF3, C1QTNF5, C1QTNF6, C1QTNF7, C2, C3AR1, C4B, C5AR1, C6, C7, CABCOCO1, CACNA1C, CACNA1S, CADM3, CAMK1D, CAMKK2, CAPG, CAPN3, CARHSP1, CAVIN3, CCDC3, CCDC80, CCL22, CCL8, CCN2, CCN4, CCN5, CCR2, CCR5, CD163, CD180, CD200R1, CD248, CD300LB, CD300LD, CD33, CD44, CD48, CD52, CD53, CD55, CD68, CD84, CDC42SE1, CDK6, CDKN1A, CDNF, CEBPA, CEBPB, CEBPD, CENPA, CEP126, CERCAM, CERS6, CFAP91, CFB, CFP, CHD6, CILP, CILP2, CIRBP, CISH, CLCN1, CLEC11A, CLEC12A, CLEC3A, CLEC5A, CLIC1, CLPX, CLU, CMIP, CMKLR1, CMYA5, CNDP2, CNGA3, COL11A2, COL12A1, COL14A1, COL16A1, COL1A1, COL1A2, COL3A1, COL4A1, COL4A2, COL5A1, COL5A2, COL6A1, COL6A2, COL6A3, COL8A1, COLEC10, COMTD1, COQ10A, COQ8A, CORO1A, CORO2B, COTL1, COX6C, COX7A1, COX7C, CRB1, CREB3L2, CREB5, CRHR2, CRLF1, CRLF2, CSF1R, CSF2RA, CSF2RB, CSF3R, CTNNA3, CTSC, CTSK, CTSS, CTSZ, CXCL16, CYB561, CYB5R2, CYBB, CYP1B1, CYP26B1, CYTH4, DAB2, DACH1, DACH2, DBN1, DCAF12L1, DCAKD, DCLK1, DCLRE1C, DDIT4L, DELE1, DES, DGKE, DGKI, DHRS11, DHRS9, DLG2, DLG4, DMD, DOCK2, DOK2, DOK3, DPEP2, DPYD, DPYSL3, DRAM1, DRC8, DSC1, DSE, DUOX1, DUSP6, EBF2, ECE2, ECH1, ECHDC2, ECM1, EDN3, EDNRB, EEIG2, EEPD1, EFHD2, EFNB3, EGR2, EGR3, EIF4EBP1, ELF4, ELN, ELOVL1, EMILIN1, EMP1, EMP3, ENC1, ENPP1, ENTPD1, ENTREP3, EPHX1, EPM2A, EPN3, EPYC, ERBB4, EREG, ETFA, EVI2A, EXOC2, F13A1, FAM124A, FARS2, FBLN2, FBN1, FBN2, FCER1G, FCGR2B, FDFT1, FERMT3, FGD3, FGD4, FGF9, FGFR1, FGL2, FGR, FITM1, FKBP3, FKBP5, FMN1, FN1, FNDC1, FOLR2, FOSL2, FOXC1, FPR2, FRZB, FSD2, FSTL1, FSTL3, FTL, FXYD5, FYB1, FYCO1, GALNT16, GAS7, GATC, GBA1, GCAT, GCDH, GCK, GCNT1, GDA, GDF3, GDF6, GHR, GLI3, GLIPR1, GLIS2, GLTP, GLUL, GNAO1, GPC6, GPD1, GPR141, GPR153, GPR176, GPRASP1, GPRASP3, GPRC5B, GPSM3, GPX1, GRAMD1A, GRB14, GRM5, GRN, GSTZ1, GXYLT2, H4C2, HACD4, HADH, HAVCR2, HDAC11, HDLBP, HEPHL1, HERC3, HHIPL1, HK3, HMGN5, HNMT, HPF1, HS3ST5, IAH1, ICAM1, IDH3B, IDH3G, IER5, IFI30, IFITM3, IFNGR1, IFT81, IGF1, IGFBP4, IGFBP6, IGFBP7, IGSF10, IGSF6, IGSF8, IL10RA, IL15, IL17RA, IL18BP, IL3RA, IL4R, IL6R, IMMP2L, INHBA, INPP5D, INPP5J, INTU, IPO13, IQGAP1, IRF4, IRF8, IRS4, ISLR, ISLR2, ITGA4, ITGA5, ITGAM, ITGAX, ITGB2, ITGBL1, ITIH3, JPT1, KBTBD11, KBTBD12, KCNA7, KCNAB2, KCND2, KCND3, KCNJ14, KCNJ2, KCNJ3, KCNT2, KCNV2, KCTD11, KIF6, KIRREL1, KIZ, KLHDC1, KLHL3, KLHL33, KLHL41, KRT222, KRT80, LAD1, LAMC1, LAPTM5, LAT2, LBP, LCN2, LCP1, LDHD, LEPR, LFNG, LGALS3, LGI4, LHFPL2, LILRA6, LIMK1, LMAN1L, LOX, LOXL1, LOXL2, LOXL3, LPAR1, LPAR5, LPXN, LRP1, LRP8, LRRC14B, LRRC25, LRRC39, LSMEM2, LSP1, LTBP2, LTBP3, LY6E, LY6S, LY86, LY9, LYL1, LYSMD4, LYVE1, MAF, MAFF, MAGI2, MAGIX, MALRD1, MAN2B2, MAOB, MAP1A, MAP3K6, MAP3K8, MAPT, MARCHF1, MATN2, MB21D2, MBLAC2, MCCC2, MCTP1, ME1, ME3, MEDAG, MEGF10, MEOX1, MET, MFAP3L, MFAP4, MFAP5, MGME1, MIPEP, MLXIPL, MMAB, MME, MMP12, MMP19, MMP2, MMP9, MOB3A, MOB3C, MPEG1, MPPED2, MPST, MRC1, MRC2, MREG, MS4A14, MS4A4A, MS4A7, MSR1, MSRB2, MX1, MXRA7, MYBPC2, MYC, MYH7, MYL4, MYLK3, MYO1F, MYO1G, MYO5A, MYO7A, MYOF, NAALAD2, NAB2, NADK2, NAV1, NBL1, NCAM1, NCF1, NCF2, NCKAP1L, NDNF, NDRG4, NDUFB9, NDUFS1, NDUFS6, NECTIN1, NECTIN4, NEK6, NEO1, NFAM1, NFKBIE, NFS1, NGEF, NIBAN2, NID1, NIPSNAP2, NLGN2, NMNAT3, NOTCH4, NPDC1, NPPA, NPPB, NPR3, NR3C2, NRG1, NRROS, NSMAF, NT5C1A, NTMT2, NUDT15, NUMBL, OAF, OAS3, OAZ1, OLFML2B, OLFML3, OSBPL6, OSMR, OTULINL, P2RX7, P2RY6, P3H3, P4HA3, P4HB, PACSIN1, PAMR1, PANX1, PAQR7, PATJ, PBXIP1, PCCA, PCCB, PCDH10, PCOLCE, PCOLCE2, PCP4L1, PCYT1B, PDE4A, PDE4D, PDHB, PDLIM2, PDP1, PDPN, PERM1, PEX7, PFKFB1, PFKFB2, PFKP, PGAM1, PHKG1, PHLDA3, PI16, PID1, PIK3AP1, PIK3CD, PIK3CG, PIK3R5, PINK1, PIP4K2A, PIRT, PITPNC1, PITPNM3, PKIA, PLA1A, PLA2G4A, PLAGL1, PLAU, PLCG2, PLD4, PLEKHA4, PLEKHO1, PLOD3, PLP2, PLVAP, PM20D2, PMP22, PNCK, PODN, PODXL2, POLQ, POLR3G, POSTN, POU2F2, PPA2, PPFIBP2, PPIL1, PPM1E, PPM1K, PPM1L, PPP1R18, PPP1R9A, PPP2R3A, PPTC7, PREX1, PRKCB, PRKCD, PRKCQ, PRLR, PROX1, PRSS55, PTAFR, PTGDS, PTGER4, PTGFRN, PTGIS, PTK2B, PTMS, PTPN6, PTPN7, PTPRC, PTPRF, PTPRJ, PTRH2, PTX3, PXYLP1, PYCR1, PYGL, PYROXD2, RAB15, RAB23, RAB31, RAB32, RAB3IL1, RAB43, RAB7B, RAB8B, RAC2, RAF1, RAMP2, RAP2B, RAPH1, RASA3, RASL10B, RASSF2, RBFOX1, RBM47, RBMS3, RBP7, RCN3, RELL1, REPS2, RESF1, RFWD3, RFXANK, RGS14, RGS7BP, RHBDL3, RIN1, RIN3, RMND1, RNASE4, RNF145, ROM1, RPL3L, RPS6KA2, RTN2, RTN4, RUNX1, S100A10, S100A11, S100A6, S1PR2, SAT1, SBNO2, SCAMP5, SCN1B, SCN4A, SDC3, SDF2L1, SDHA, SDHC, SDK1, SEL1L3, SELPLG, SEMA3F, SEPTIN5, SERPINE1, SERPINF1, SERPING1, SERPINH1, SFRP1, SFRP2, SFXN3, SGMS2, SH3BGRL3, SH3BP1, SH3BP2, SH3GL1, SHANK1, SHC2, SHROOM3, SIGLEC1, SLC11A1, SLC13A4, SLC16A3, SLC16A7, SLC17A7, SLC1A3, SLC1A4, SLC1A5, SLC20A2, SLC22A3, SLC25A26, SLC25A45, SLC26A6, SLC29A3, SLC39A6, SLC41A2, SLC41A3, SLC66A3, SLC7A5, SLC7A8, SLC9A2, SLC9A3, SLC9A9, SLF1, SLN, SMCO1, SMIM20, SMOC1, SMS, SNAP91, SNRPN, SOAT1, SOCS2, SOCS3, SOD3, SOX9, SPARC, SPI1, SPP1, SPRR1A, SPTLC2, SRA1, SRPX, SRPX2, SSBP2, SSC5D, ST3GAL1, STAB1, STARD10, STARD5, STC1, STRIT1, STXBP2, SUCLA2, SUCLG1, SUCLG2, SULF1, SULF2, SUSD2, SV2C, SVEP1, SYDE2, SYK, SYNJ2, SYPL2, TAFA5, TAGLN2, TARS3, TBC1D10C, TBC1D4, TBC1D9, TBX5, TBXAS1, TCEA3, TENM3, TENT5A, TENT5B, TESC, TGFB2, TGFBI, TGFBR2, TGIF1, TGM2, THBS1, THBS3, THBS4, THEMIS2, THSD7A, TIAM1, TICAM2, TIMP1, TIMP2, TIMP3, TIPE2, TLE3, TLR1, TLR7, TLR8, TMEFF1, TMEM106A, TMEM108, TMEM119, TMEM132E, TMEM150C, TMEM171, TMEM176A, TMEM176B, TMEM200B, TMEM45A, TMEM62, TMEM65, TMEM82, TNC, TNFAIP6, TNFAIP8, TNFRSF11A, TNFRSF11B, TNFRSF12A, TNFRSF1B, TNXB, TOMM40L, TPPP3, TREM2, TRERF1, TRIM47, TRIM63, TRIM65, TRPM2, TRPV4, TSKU, TSLP, TSPO, TST, TTLL1, TTLL7, TUBA4A, TUBB2A, TUBB3, TUFT1, TYROBP, UCHL1, UCK2, UCP2, UNC45B, UNC93B1, UPP1, UTS2R, VAT1, VCAN, VIM, VSIG4, VWF, WDFY4, WHRN, WIF1, XYLT1, YIPF7, ZBTB18
Column: 41467_2025_67852_MOESM4_ESM.xlsx-3j-FIGURE3J

Genes (23): ACTA1, ACTN1, AKT2, BAG1, CCN2, CCN4, CCN5, COL3A1, ITGB1, ITGB5, ITGB6, MYC, MYL4, NFKBIE, NPPA, NPPB, PTRH2, THBS1, THBS3, THBS4, TNC, TNNI3, TPM3
Column: 41467_2025_67852_MOESM4_ESM.xlsx-3k-Figure_3k_STRING

Paper: PMC12852877
